Paper: PMC7164665
Gene lists read by software from the paper's tables and supplementary files (Rummagene). Names were converted to human gene symbols, whatever the organism studied; row order is not kept.

Column: pone.0231285.s004.docx-0-Gene
Caption: **S2 Table**  Differentially expressed genes between CF patients and controls.(DOCX)  Click here for additional data file
Genes (56): ADAM12, ADAMTS1, ADM, ALPL, ANKUB1, ANXA3, BCAS1, BOK, CAPN13, CBS, CHGA, CHGB, CHRNA3, CLEC4D, COL13A1, COL4A3, COL4A4, DBH, DLK1, DSC2, ENHO, F5, FCAR, FSTL4, GALNT14, GPM6A, HBM, IL23R, KAZN, KREMEN1, LGALS9B, LINGO2, LINGO4, LTK, NAIP, NR2E1, NTN4, PAK6, PCSK1, PGLYRP1, PRICKLE2, RASSF6, RORC, S100A12, S100A8, SDR16C5, SLC26A8, SLC37A3, SLC4A10, SOCS3, SYN2, TEAD2, TH, TLR5, TNFRSF13B, UCHL1
